Gene lists read by software from the paper's tables and supplementary files (Rummagene). Names were converted to human gene symbols, whatever the organism studied; row order is not kept.

Genes (48): P4HA1 PSMC4 INPP5E HS3ST3B1 ESRRA KCND3 MKNK2 DDAH2 RNF4 RGS6 PPP1R8 E2F1 FASTK ARSG SUV39H1 PSMC2 GCH1 L3MBTL2 BAP1 TSC2 POLR3G IL17RA OSGEP PCDH18 RAB28 PLCL2 SETD1A VCP BPTF AGPAT4 PLCH2 EFTUD2 PLD3 MGAT5 ASAP1 FLVCR2 TPMT PSMD6 KCNH6 ADCY1 MAPK8IP3 KCNK7 PEX6 ETFB RUVBL2 SNRPD1 CUL3 GPR176
Column: pone.0166352.s005.xlsx-Sheet1-Gene
Caption: with regard to their siRNA knock down providing a CSE tolerance to primary HBEpCs (**S5 Table**)  Fourth RNAi screen in HBEpCs on the survival of CSE induced stress with three independent siRNA molecules per gene.Screening hits are marked in grey.(XLSX)  Click here for additional data file

Genes (219): TARBP2 HSD11B1L PSMD2 RTN4RL2 RASSF4 PLK1 GPR161 ETFB CAVIN2 OAZ3 SUV39H1 LILRB1 NCOA1 MPG SDK2 KCTD2 LRRTM4 SNRPD1 NRIP2 SV2A XPO7 KDELR3 SUCLA2 TXNRD2 MARK2 PSMC2 RNF7 FKBP1A GMPPB SLC25A23 RND3 UBE2Z HELZ ADCY1 GALNT14 MTOR DAPK1 SEC63 PLCB3 CHN1 ARHGAP5 SPAG1 AGPAT4 SOS1 TSEN34 TNFRSF10D PVR PSMC4 SLC35B2 SIGLEC7 MSH5 FABP7 HM13 PIN1 ITGB1 FUCA2 PEX6 KIFC2 PSMD6 SMUG1 RNF4 RAB35 POMT1 INPP5E SNX13 NME4 PCDH18 BAG4 LYPLA2 RGS3 TOR1A COL9A3 BIRC2 USP7 TSC2 CARHSP1 VCP FAHD1 PLD3 IFT27 COPE DDI1 TTLL7 CAV2 BAP1 NIN KCNK7 NPTX1 MKNK2 NDUFA3 ROR2 ARHGAP32 TMED1 SOD1 SPTLC2 RGS6 PPFIA1 M6PR UBE2D3 ARSG RARS2 ARSB BPTF BRSK2 ACAD10 PPP1R8 RCHY1 TPMT XAB2 PRPF31 ADAR OSGEP FECH PLCH2 DHX8 POLE COPG2 CRYM MARCHF6 ELOVL4 TRIM17 SIN3A GJC2 P4HA1 L3MBTL2 CDC42BPB UQCRH CHFR MSRB2 TUSC3 PALLD ICAM2 PHEX E2F1 NAPB CBL PTPN13 TRIB1 FASTK SERPINB7 USP46 SLC7A1 BIRC3 KCNH6 ARRB1 RASGRF2 GALC THBS4 DDR1 SLC27A5 DCTN6 SMG1 CRAT EFTUD2 GGCX GALR2 MAPK8IP3 CPVL OAZ1 GCH1 SLC25A43 SULT6B1 GABRD KCTD17 ATP2A2 CHST14 PLCL2 KIF21B TMEM147 PARL MGAT5 NDUFB10 TIRAP IL17RA MAPK15 CDH23 TRNT1 FCAR BLOC1S5 RUVBL2 PGBD1 PEX14 ASAP1 PSMC1 SLC16A12 NCF2 DDX21 JUP HS3ST3B1 BACH2 GPR176 DDAH2 ARF5 INPP5D STC1 TBC1D25 SNRPD2 POLR3G KCND3 CHID1 EGF SAR1B SPRYD3 BACH1 CNGA3 RBP1 ESRRA CDK18 RAD9A RAB28 GSK3B USP45 SETD1A IARS2 FLVCR2 ATP6V0A2 IL13RA1 TNFRSF9 GEM
Column: pone.0166352.s002.xlsx-Sheet1-gene_name
Caption: that were taken forward for confirmation in pass 2 therefore consisted of 219 genes (**S2 Table**)  List of 219 genes that were considered as hits from the first screen and deconvoluted in a second screen with three independent siRNA molecules.(XLSX)  Click here for additional data file

Genes (221): TRNT1 KCTD2 USP7 PLCL2 GPR176 PEX6 PIN1 JUP ADAR ARSG ROR2 ELOVL4 RAB28 KCTD17 MSRB2 IL13RA1 PPP1R8 PHEX CUL3 DHX8 PSMC2 PEX14 SV2A KCND3 RTN4RL2 CDK18 OAZ3 RGS3 PALLD DDI1 MKNK2 MSH5 NDUFB10 SNX13 KDELR3 GPR161 DDR1 ARRB1 CARHSP1 NPTX1 HS3ST3B1 NCOA1 PSMD6 CHFR CAV2 NCF2 BPTF GALR2 CHID1 ARHGAP5 PGBD1 MAPK15 ICAM2 SEC63 GABRD ASAP1 KCNK7 GMPPB TSC2 PLCH2 FABP7 RNF7 RNF4 SERPINB7 TNFRSF9 TSEN34 MARK2 GSK3B PLCB3 CPVL NME4 ACAD10 TTLL7 MAPK8IP3 CNGA3 PSMC1 FKBP1A PCDH18 NAPB TOR1A TIRAP PPFIA1 TXNRD2 LILRB1 USP46 FUCA2 P4HA1 USP45 SIGLEC7 BIRC2 RND3 TNFRSF10D SPAG1 BIRC3 INPP5D SIN3A KEAP1 COPG2 SMUG1 PLD3 INPP5E GALNT14 EGF TPMT SETD1A HM13 FASTK TRIM17 GEM LYPLA2 SLC25A23 FLVCR2 PSMD2 PARL OSGEP VCP THBS4 MARCHF6 FAHD1 GALC PTPN13 ARF5 GJC2 STC1 UBE2D3 OAZ1 IARS2 SDK2 TMEM147 SUCLA2 CAVIN2 CHST14 ETFB MPG POMT1 FECH RAB35 RUVBL2 GGCX ATP6V0A2 SLC25A43 SAR1B DDAH2 MGAT5 ATP2A2 ADCY1 CRAT AGPAT4 BRSK2 KCNH6 SOD1 KIF21B SOS1 COL9A3 SLC35B2 CBL HSD11B1L CRYM DAPK1 ESRRA SPTLC2 NDUFA3 EFTUD2 UBE2Z POLE BACH1 TRIB1 DDX21 CHN1 BAP1 PLK1 SPRYD3 LRRTM4 SLC27A5 E2F1 TARBP2 RASGRF2 HELZ TBC1D25 SLC16A12 RASSF4 ITGB1 XPO7 SNRPD1 RBP1 TUSC3 SULT6B1 FCAR GCH1 NRIP2 RAD9A RGS6 PSMC4 MTOR RCHY1 L3MBTL2 CDC42BPB CDH23 BAG4 BACH2 BLOC1S5 ARSB COPE IFT27 UQCRH ARHGAP32 SMG1 DCTN6 PRPF31 TMED1 M6PR POLR3G SUV39H1 RARS2 SLC7A1 XAB2 NIN SNRPD2 KIFC2 PVR IL17RA
Column: pone.0166352.s003.xlsx-Sheet1-gene_name
Caption: normalized to cell number within the well resulting in 139 confirmed hits in total (**S3 Table**)  Second RNAi screen in HEK-hNQ cell line on luciferase induction and nuclear condensation with three independent siRNA molecules per gene.Screening hits are marked in grey.(XLSX)  Click here for additional data file

Genes (139): TOR1A L3MBTL2 FLVCR2 PLCL2 GGCX PPFIA1 TXNRD2 HSD11B1L RUVBL2 SUV39H1 FCAR SAR1B RTN4RL2 KCNK7 BACH2 OAZ3 IARS2 MPG UQCRH NDUFA3 CRAT HS3ST3B1 PEX6 CNGA3 PARL PHEX MAPK8IP3 GPR161 SLC16A12 TNFRSF9 GCH1 NAPB RAB28 PCDH18 CHID1 PSMC4 USP45 SPRYD3 E2F1 RGS3 ADCY1 SNRPD2 TNFRSF10D PLK1 ITGB1 PPP1R8 COL9A3 SLC35B2 KEAP1 STC1 BAG4 SLC27A5 FKBP1A GEM USP7 ETFB PSMC2 CHN1 KCNH6 RASSF4 M6PR GPR176 SOD1 TMEM147 CAV2 MAPK15 RGS6 PSMD2 TIRAP KCND3 KCTD2 KIF21B RCHY1 ESRRA POLR3G P4HA1 IFT27 CUL3 SDK2 RBP1 AGPAT4 DHX8 UBE2D3 SIGLEC7 INPP5E OSGEP FASTK CHST14 RNF7 PLCH2 VCP SPTLC2 TARBP2 NCF2 MKNK2 LILRB1 NRIP2 GALC ARHGAP32 OAZ1 ROR2 EFTUD2 CRYM PLD3 PRPF31 DDI1 DDR1 TSC2 IL13RA1 SETD1A MGAT5 IL17RA XAB2 PSMC1 GMPPB TUSC3 TPMT ELOVL4 TSEN34 NIN RNF4 ADAR BPTF NCOA1 ARSG GJC2 SNRPD1 DAPK1 PSMD6 RND3 ASAP1 DCTN6 DDAH2 COPG2 BAP1 PIN1 ACAD10 CBL SMG1
Column: pone.0166352.s004.xlsx-Sheet1-gene_name
Caption: shown, confirming the robustness of the assay principle. Out of the 417 siRNAs tested (**S4 Table**)  Third RNAi screen in HEK-hNQ cell line on luciferase induction and NQO1 mRNA regulation with three independent siRNA molecules per gene in an 96-well format.Screening hits are marked in grey.(XLSX)  Click here for additional data file

Paper: PMC5104413
